Paper: PMC12676309
Source: Rummagene, which extracts columns of genes from supplementary tables. Genes are given as human symbols even where the study used another organism, and not in the table's order.

Column: ao5c07765.nxml-1-gene
Genes (5): ID4, MYO10, RHOQ, SEMA6A, SPATA13
